Source: Rummagene, which extracts columns of genes from supplementary tables. Genes are given as human symbols even where the study used another organism, and not in the table's order.

Genes (931): ABCA13 ABCC3 ABI3 ACP3 ACTL6B ACVR1C ADARB2 ADGRA1 ADGRB3 ADGRE1 ADGRE2 ADGRG5 ADGRV1 ADORA3 ADRA1B AGTRAP AJUBA ALOX12B ALOX5 ALOX5AP AMER3 ANG ANK1 ANKRD24 ANKRD55 ANXA1 ANXA2 AP3B2 APBB1IP APOBEC3C APOBEC3F APOBEC3G APOBR APOC2 APOL4 ARHGAP15 ARHGAP25 ARHGAP30 ARHGAP4 ARHGAP44 ARHGAP9 ARHGDIB ARHGDIG ARL11 ARPC1B ARPP21 ASAP3 ASIC4 ASPDH ASPHD1 ATCAY ATP1A3 ATP2B3 ATP6V1G2 ATP8A1 ATP8A2 ATRNL1 B3GNT5 BASP1 BATF BATF3 BCL2A1 BEND4 BEX1 BEX2 BMF BMP2 BRSK2 BSN BSPRY BST1 BST2 BTK C16orf54 C1QA C1QB C1QC C1QTNF4 C1R C1orf162 C1orf87 C2 C20orf204 C2CD4C C2orf80 C3 C4A C5AR1 CA10 CA11 CA3 CA4 CABP1 CABP4 CACNA1A CACNA1B CACNA1E CACNA1I CACNA2D2 CACNA2D3 CACNG2 CALHM6 CALN1 CALY CAMK2N2 CAMKV CAMSAP3 CAPG CARD16 CARD9 CARMIL2 CASKIN1 CASP1 CASP4 CASP8 CAV1 CBLN1 CBLN2 CCDC81 CCL2 CCL5 CCR2 CCR5 CCSER1 CD163 CD180 CD2 CD226 CD300A CD300C CD300LF CD33 CD37 CD3D CD3E CD4 CD44 CD48 CD53 CD68 CD69 CD7 CD74 CD84 CD86 CD93 CDCP1 CDH13 CDH18 CDH22 CDH9 CDHR1 CDK5R1 CDK5R2 CDSN CEBPA CELF3 CELF4 CELF5 CELSR1 CELSR3 CEND1 CFI CGAS CGREF1 CHD5 CHGA CHGB CHI3L2 CHRM1 CHRM3 CHRM4 CHRNA4 CHRNA7 CHRNB2 CIDEA CIITA CISH CKMT1A CKMT1B CLCF1 CLDN7 CLEC12A CLEC17A CLEC2L CLEC5A CLEC7A CLIC1 CMTM7 CNN3 CNNM1 CNTN4 CNTN6 CNTNAP2 COL14A1 COL1A1 COL26A1 COL3A1 COL4A1 COL4A2 COL4A6 COL8A1 COL8A2 CORO6 CP CPED1 CPLX1 CPLX2 CPNE5 CRHR1 CRTAC1 CSF2RB CSF3R CSMD1 CSTA CTSC CTSS CTSW CUX2 CXCL10 CXCL11 CXCL9 CXCR6 CYBA CYP19A1 CYP1A1 CYP4X1 CYTIP CYTL1 DACH2 DAPP1 DCAF12L2 DCX DEF6 DENND1C DENND2D DISP2 DLEC1 DLG2 DLG4 DLGAP2 DLGAP3 DLK2 DLX1 DLX2 DOCK3 DOK3 DOK6 DPEP1 DPYD DRC5 DUSP26 DUSP9 ECM2 EFNA4 EGF EIF4E1B ELAVL2 ELAVL4 ELF4 ELFN2 EMILIN2 EMP1 EN1 EPHA10 ERP27 EVI2B EYA1 F2RL1 FAIM2 FAM114A1 FAM133A FAM163A FAM163B FAM177B FAM20A FAM81A FAXC FBLL1 FBP1 FBXL16 FBXO32 FBXO41 FCER1G FCGBP FCGR2A FCGR2B FCGR2C FCGR3A FERMT3 FEZF2 FGF13 FGF14 FGF9 FGL2 FLNA FOSL1 FPR3 FRMPD1 FRRS1 FRRS1L FSTL1 FSTL4 FXYD5 FYB1 GABBR1 GABBR2 GABRA1 GABRA3 GABRB1 GABRB3 GABRD GABRG2 GAD1 GALNT13 GALNT14 GALNT16 GALNT17 GALNT5 GALNT9 GALNTL6 GAPT GATA3 GBGT1 GBP1 GBP2 GBP3 GBP5 GCOM1 GDAP1L1 GDF15 GEM GJA3 GJD2 GLIS3 GLRA1 GLRB GNAL GNGT2 GNLY GOLGA7B GPNMB GPR17 GPR179 GPR183 GPR21 GPR27 GPR61 GPR65 GPR82 GPR84 GPRC5A GPRIN1 GPSM3 GPX8 GRIA1 GRIN1 GRIN3A GRIP1 GRM1 GRM4 GRM5 GUCY1A1 GZMA GZMK HACD4 HAMP HAND2 HAVCR2 HCLS1 HCRTR1 HCST HECW1 HERC5 HGF HHEX HK2 HK3 HLA-DMA HLA-DMB HLA-DOA HLA-DPA1 HLA-DPB1 HLA-DQA1 HLA-DQA2 HLA-DQB1 HLA-DQB2 HLA-DRA HLA-DRB1 HLA-DRB5 HLF HMGCLL1 HMOX1 HOXA1 HOXA10 HOXA11 HOXA13 HOXA2 HOXA3 HOXA4 HOXA5 HOXA7 HOXA9 HOXB2 HOXB3 HOXB4 HOXB7 HOXC10 HOXC6 HOXC9 HOXD10 HOXD11 HOXD13 HOXD3 HOXD4 HOXD8 HOXD9 HPCAL4 HPD HRH3 HSPA12A HSPA6 HTR1A HTR2A HTR2C HTR6 IBSP ICAM1 IFI30 IFI44L IFNLR1 IGF2BP2 IGF2BP3 IGFBP2 IGFBP5 IGFLR1 IL10 IL12RB1 IL13RA1 IL18 IL1A IL1RN IL2RG IL4I1 IL6 INA INMT INPP5D INPP5J INSM2 IQGAP2 IQSEC3 IRF5 ISL2 ITGAL ITGAX ITGB2 ITGB3 ITGB4 ITPRIPL1 JAKMIP3 JPH3 JPH4 KANK2 KCNAB1 KCNB2 KCNC1 KCNC2 KCNE3 KCNH1 KCNH6 KCNIP2 KCNIP3 KCNJ12 KCNJ3 KCNJ9 KCNK12 KCNK13 KCNK3 KCNK4 KCNN1 KCNQ5 KCNT1 KCTD16 KHDRBS2 KIAA0040 KIAA0513 KIAA1549L KIF3C KLHDC7B KLHL35 KLHL6 KLRC2 KRT222 KSR2 KYNU L1CAM LAIR1 LAPTM5 LAT2 LCP1 LCP2 LEFTY2 LGALS9 LGALS9C LHFPL2 LIF LILRA1 LILRA2 LILRA6 LILRB1 LILRB3 LINGO1 LOXL2 LPAR6 LPCAT2 LRAT LRFN5 LRIT2 LRMDA LRRC25 LRRC7 LRRN4CL LRRTM1 LRRTM4 LRTM2 LTF LY6H LY96 LYZ MACC1 MAGEE1 MAGEL2 MAN1C1 MAP3K7CL MAP4K1 MAP7D3 MAPK8IP2 MARCHF11 MARCHF4 MAST1 MATK MC4R MCF2 MCF2L2 MCUB MEGF11 MFNG MICB MMD2 MMEL1 MMP14 MMP24 MMRN1 MPP7 MRC2 MS4A14 MS4A6A MSR1 MTMR7 MTUS2 MX2 MYBPH MYCBP MYH7B MYO1F MYO1G MYO7A MYOF MYT1 MYT1L NALF1 NAP1L2 NAT16 NCF1 NCKAP1L NDST3 NECAB2 NETO1 NEUROD1 NEUROD6 NEXMIF NEXN NFAM1 NFATC1 NIBAN1 NKX2-5 NLRC4 NLRC5 NMI NMNAT2 NNMT NPM2 NPPA NPTXR NRSN1 NRXN1 NSG1 NSG2 NT5C1A NUAK2 NYAP2 OLFM1 OLFML3 OLR1 OPCML OR2L13 OSR2 OTP P2RY8 P3H2 PABPC1L2B PAK5 PANX2 PARP15 PARVG PCBP3 PCDH11X PCDH20 PCDH7 PCDHA5 PCED1B PCSK2 PDCD1LG2 PDE1A PDE2A PDIA5 PDXP PDZD4 PDZD7 PGAM2 PGAP4 PHACTR1 PIK3CG PIK3R5 PIK3R6 PITX1 PKIA PLA2G2A PLA2G4A PLAC8 PLAT PLAU PLAUR PLBD1 PLCH2 PLCXD2 PLEK PLEKHA4 PLEKHS1 PLK5 PLP2 PLPPR3 PLPPR5 PLSCR1 PNCK PNMA3 PNMA5 PNMA6A PNMA8B POSTN PPFIA3 PPP2R2C PPP4R4 PRAM1 PRKCB PRKCE PRLHR PRR15 PRRT1 PRRT2 PSD PTCRA PTGDR2 PTGER4 PTGS1 PTPN22 PTPN6 PTPN7 PTPRC PTPRN PTPRN2 PTPRT PVALB PWWP3B PYCARD PYGL RAB32 RAB3A RAB3C RAB42 RAC2 RALYL RAPGEF4 RAPGEFL1 RASAL3 RASGRF1 RASL10A RBFOX3 RBM47 REEP1 REPS2 RGS1 RGS16 RGS7 RHBDF2 RHBDL1 RHOH RIIAD1 RIMS1 RIMS2 RIPK3 RIPPLY2 RNASE2 RNASE4 RNASE6 RNASET2 RNF135 RPS6KA1 RSPO3 RTN1 RTN4R RTN4RL2 RTP5 RUNDC3A RUNX1 RUNX2 RUNX3 RXFP1 S100A10 S100A11 S100A2 S100A3 S100A4 S100A6 S1PR3 SAMD9L SAMSN1 SASH3 SCG3 SCIMP SCN2B SCN3B SCRT1 SCRT2 SEMA4A SEMA6B SERPINA1 SERPINA3 SERPINA5 SERPINE1 SERPINH1 SERTAD3 SEZ6L2 SFRP4 SGSM1 SH3GL2 SH3GL3 SH3TC1 SHANK1 SHANK2 SHD SHISA7 SHISAL1 SHISAL2A SHKBP1 SHOX2 SIGLEC1 SIGLEC14 SIGLEC5 SIGLEC7 SIGLEC9 SIRPB2 SIX5 SIX6 SLA SLAMF8 SLC11A1 SLC15A3 SLC16A3 SLC17A6 SLC1A2 SLC1A5 SLC1A6 SLC25A27 SLC2A13 SLC2A9 SLC37A2 SLC47A2 SLC5A9 SLC6A1 SLC7A14 SLC7A7 SLC8A2 SLC8A3 SLC9A2 SLIT1 SLITRK1 SLITRK2 SLITRK4 SLITRK5 SMPD3 SNAP25 SNAP91 SNCB SNCG SNTG1 SOCS3 SOWAHD SP100 SP140L SPI1 SPINT1 SPMIP4 SPN SPOCD1 SPP1 SPRN SPTBN2 SQOR SRPX2 SRRM3 SRRM4 SSTR1 SSTR2 ST14 ST6GAL2 ST8SIA2 ST8SIA3 STAC3 STAR STAT5A STEAP3 STUM STX1B STXBP1 STXBP2 STXBP6 SVOP SYCE1 SYN1 SYN2 SYN3 SYNGR1 SYP SYT10 SYT13 SYT4 TACR1 TAFA1 TAFA2 TAGLN3 TCF7 TCIM TEAD4 TFEC TGFB1 TGFB2 TGIF1 THEMIS2 THY1 TIMP1 TLCD3B TLL1 TLR1 TLR2 TLR5 TLR6 TLR8 TMEM106A TMEM132B TMEM132D TMEM151B TMEM154 TMEM156 TMEM179 TMEM196 TMEM255B TMEM35A TMEM63C TMEM71 TNC TNFAIP8 TNFRSF11B TNFRSF12A TNFRSF1B TNFSF12-TNFSF13 TNFSF8 TNNT1 TRAF3IP3 TREM1 TREM2 TRHDE TRIM17 TRIM38 TRPM8 TSPO TSPOAP1 TSPYL2 TTC9B TYMP TYROBP UBE2QL1 UCP2 UNC13A UNC5A UNC79 UNC80 UNC93B1 UPP1 VAMP8 VAT1L VCAM1 VENTX VIM VNN1 VSTM2A VWA5B2 WDFY4 WDR86 WNT5A WNT7B WSCD2 WWTR1 XKR7 YPEL4 ZBTB42 ZC3H12B ZDHHC12 ZDHHC22 ZFR2
Column: DataSheet1.xlsx-S1-Unnamed_1
Caption: Click here for additional data file

Paper: PMC9452883
